Paper: PMC8448950
Source: Rummagene, which extracts columns of genes from supplementary tables. Genes are given as human symbols even where the study used another organism, and not in the table's order.

Column: v1.xml-Table_1-Antibody_Trade_name
Genes (12): CCR4, CD19, CD22, CD33, CD38, CD52, EGFR, ERBB2, FOLH1, SLAMF7, TNFRSF17, TNFRSF8
